Paper: PMC12767490
Gene lists read by software from the paper's tables and supplementary files (Rummagene). Names were converted to human gene symbols, whatever the organism studied; row order is not kept.

Column: peerj-14-20541-s004.csv--Name
Genes (141): ABL1 ACACB ACKR3 ACVR2B AKT1 AOC3 ASH2L ATF1 ATR AURKAIP1 AURKC BCR BMPR1A BMX BRAF BRD1 BRD4 BRPF1 BRSK2 BTK CALCA CAMK1G CARM1 CCR4 CCR9 CD63 CDK11A CDK11B CDKL3 CDKL5 CMKLR1 CNR1 CNR2 COPS5 CSNK1D CSNK1E CTNNB1 DGAT1 DGAT2 DKK1 DLK1 DUSP22 EHMT1 EHMT2 EPHX2 FAAH GALR1 GALR2 GBA1 HPGDS HRH3 HSPB1 HTR1B HTR1D HUNK IKBKE IKBKG INSRR JAK3 KCNQ3 KMO KMT2A KRAS LATS1 LATS2 LCK LDLR LIMK2 LIPA LPL MALT1 MAP2K6 MAP3K1 MAP3K4 MAPK10 MAPK14 MTOR MYLK3 MYLK4 NCOA1 NEK5 NEK7 NMT1 NPSR1 NPY2R NPY5R NR1H4 NR1I3 PAK6 PANK3 PDE7A PFKFB1 PFKFB2 PIK3C2B PIK3C2G PIK3C3 PIK3CA PIK3CB PIK3CD PIK3CG PIK3R1 PIP4K2B PKMYT1 PRKD1 PRKDC PRMT3 PRMT6 PRP4K RAF1 RBBP5 RBP4 RHOA RIPK1 RIPK4 RXFP1 RXFP2 SBK3 SLC16A3 SLC5A1 SLC6A7 SMG1 SORD SRPK2 STAT6 STK11 STK17B STK24 STK38L SYK TACR2 TAF1 TBK1 TCF7L2 TEK TERT TESK1 TLK1 TPX2 TRHDE TRPV1 WEE2
